Paper: PMC9780552
Gene lists read by software from the paper's tables and supplementary files (Rummagene). Names were converted to human gene symbols, whatever the organism studied; row order is not kept.

Column: DataSheet_1.docx-1-GENE
Caption: to both normal BMPCs and primary MMCs (P = 0.0001) ( Figure 1A and **Supplementary Figure 1A**)  Click here for additional data file
Genes (15): AGAP3, CTBP2, CTDSP2, CYP26C1, DCHS1, FDFT1, HTT, MMP17, MUC3A, MUC6, SVEP1, TAS2R46, TBP, TRRAP, ZSWIM6
